Paper: PMC11574814
Gene lists read by software from the paper's tables and supplementary files (Rummagene). Names were converted to human gene symbols, whatever the organism studied; row order is not kept.

Column: mmc1.docx-0-Identified_Protein
Genes (26): SIPA1L3, VEZT, HM13, PSMD6, AGPS, PUM1, DDX1, REXO1, EML5, RBM19, MCM10, CCDC88B, IDH1, GRM7, RPS10, MYBL2, TPP1, AIFM1, RPL34, TMCO1, CALR, PAFAH1B2, TUBB8B, C3, KDM5A, GNA12
